Paper: PMC10854327
Source: Rummagene, which extracts columns of genes from supplementary tables. Genes are given as human symbols even where the study used another organism, and not in the table's order.

Column: media-1.xlsx-Table_S7-Unnamed_2
Genes (76): ANGPTL4 COL2A1 MACF1 TBCD CIMIP7 TNFAIP8 ZNF664-RFLNA OPRL1 FAF1 SLC30A8 MTARC1 GALNT2 TCF7L2 DAG1 APOC1 TMPRSS6 CAMK2B CABP1 APOC4 GIPR EBF1 L3MBTL3 FN3K NECTIN2 QPCTL QTGAL PDE4B ZPR1 TMC6 APOE SSR1 CETP FBXO46 CD300LG TOMM40 ABCB11 UBR1 SPTA1 CMIP IL6R SENP1 HHIP FN3KRP NLRP3 SLC12A3 NLRC5 YKT6 ARL15 PBX4 FRMD5 LIPC HK1 CRP SHE CDKAL1 KCTD17 LPL NUP93 LIPG OASL P2RX4 HNF1A SNRPD2 TRAIP KCNQ1 DNAH10 CSGALNACT1 JAZF1 UNC13D PLCB3 LEPR ADAR SALL1 GCK TDRD10 KAT5
